Paper: PMC10682260
Gene lists read by software from the paper's tables and supplementary files (Rummagene). Names were converted to human gene symbols, whatever the organism studied; row order is not kept.

Column: main.nxml--Gene_Symbol
Caption: this reason, the resulting list of genes was also completely different as seen in **Table 1**  Top-ranked differentially expressed genes (DEGs) between APR-246 resistant and sensitive cell linesCSF2RAPCK2LRP5EIF4EBP1MLST8VANGL1MAPKAPK5RASGRF2ARHGEF6CD3EIL19PSTPIP1CYP7A1LCP2MTMR8PIP4K2BSTAT5BMTMR4HSPA8SACM1LMAPK8PPP2CBCTNNB1INPP5ARNASELPRKAR1ACASP7PPM1DACAA1SMAD4EGLN1LPIN3MGST3SMAD2HBEGFBMP2
Genes (36): ACAA1 ARHGEF6 BMP2 CASP7 CD3E CSF2RA CTNNB1 CYP7A1 EGLN1 EIF4EBP1 HBEGF HSPA8 IL19 INPP5A LCP2 LPIN3 LRP5 MAPK8 MAPKAPK5 MGST3 MLST8 MTMR4 MTMR8 PCK2 PIP4K2B PPM1D PPP2CB PRKAR1A PSTPIP1 RASGRF2 RNASEL SACM1L SMAD2 SMAD4 STAT5B VANGL1
